Gene lists read by software from the paper's tables and supplementary files (Rummagene). Names were converted to human gene symbols, whatever the organism studied; row order is not kept.

Genes (2149): YWHAZ, PTPRK, NCAN, PZP, ECRG4, SDCBP, GSTM1, ME1, ACYP2, IFNGR1, NPPB, ITGB4, CDH4, VLDLR, SGCE, DDI2, ARSG, FAM174A, CCT8, SEZ6L2, PLXNC1, COLEC11, GSS, CCN3, FAT2, CDH15, ICAM5, PITPNA, CFL1, MDGA1, PAPLN, BCAM, FAM171A1, CHST8, VMO1, CSF2RA, GINM1, SMS, ROBO4, PALM, MATN3, LTBP1, ITM2C, SUMF2, TIMP4, BACE1, SCAMP1, ROR1, POSTN, SEMA3G, ESD, ASPH, SERPINA4, C1QTNF4, LINGO1, COL5A1, APOC4, KIAA1549L, F2, CHL1, TNFRSF11B, MFSD6, BPNT1, RBP1, BKGD, GSTM3, AMIGO2, CD84, GPC4, ITIH4, EDN3, AMY2A, NRP1, TMOD1, COL1A1, FTL, TNFRSF6B, FABP7, CD74, VCAM1, LDHA, TGFBR1, DPP6, LCP1, APOL1, COL5A2, SORCS3, SOD3, ADCYAP1R1, ITSN1, FGG, ITPA, DCTN1, PLBD2, RCN1, CTSZ, CBR3, SH3BGRL3, BOC, PPIC, CDH10, ACTR3, GRN, CTSC, CTSF, MMRN1, RMDN3, RNASET2, LGALS3, CAMK2D, CA11, CNTNAP5, IGDCC4, CD46, MEPE, TXN, FZD1, POMC, BCHE, CFD, ADIPOQ, MSLN, LY75, DYNLL2, DSC1, MET, HBD, APMAP, PLA2G1B, CD9, GDI2, IGSF21, MAN1A1, GANAB, HEPH, CD320, ST8SIA5, COL3A1, BRINP1, THBS3, LYVE1, EXTL2, PPP1R14A, PTPRT, AOC3, HSPA4, CLSTN3, BLMH, CBLN2, GSN, ADPGK, CAT, KLK7, BOLA2, MIF, HLA-B, NBR1, MAPT, INHBA, TMED4, PAFAH1B1, REG1A, ITM2A, ADGRL2, ACAT2, FN3KRP, FAM3A, PSMB3, TRIM3, NEFM, MRPL33, NDRG4, NTRK3, NELL2, MXRA7, LAIR1, GPX3, S100A6, MAN1B1, GABBR1, PROZ, C1GALT1C1, GSTM2, HSPA2, PRDX1, CBLN1, CHGA, FBXO2, MIA, NUTF2, PLXND1, ITIH3, NUDC, SLC9D1, EEF1A1, MAP2K2, MARCKS, TAGLN2, MYL9, EPHB1, PDLIM5, TNFRSF21, DSCAML1, HAVCR2, CHRDL2, EXT1, PSMA7, PCBP1, MTBP, S100A11, CD99, PYGB, USP14, TBCA, FABP4, FNDC1, COL11A1, APCS, LDLR, GGT7, SVEP1, FAM20C, PPIA, ADAM10, HSPA5, LTA4H, TMSB4X, LRRC4B, POMK, LPA, HPCAL1, SGSH, SPARCL1, RGMA, VWA1, HSP90AA1, SERPINA7, RAB39A, PTPRZ1, FGB, SHH, F11, FURIN, UBTD2, FJX1, LAMA1, ANG, CHI3L1, ADRM1, ST6GAL1, DYNC1I2, RAD23A, SIGLEC9, SPINT2, PTGES3, A2M, LUZP2, CPLX1, ATOX1, CXCL16, FMOD, ANGPT2, DYNC1LI2, C1RL, FOLR1, ALDOC, GFRA3, DRAXIN, TAFA1, DSCAM, SPP2, C1QC, LILRA2, RARRES2, RELN, COL15A1, YIPF3, H6PD, FCGBP, BSG, CRYZ, VAT1, THBD, PPT1, FCN2, TNFRSF17, MMP24OS, PCDHGC4, CHST10, TXNDC15, CPM, HMCN1, CD5L, FUCA2, PANX2, GLDN, CNPY4, TYRO3, SUCO, ENSA, VAMP2, GASK1A, SDC1, CLIC4, CD163, PSMD10, APOF, TENM4, POFUT1, CXCL10, YWHAB, CRIP1, CDH1, FSTL5, TMX3, SERPINB1, SERPINA1, GABARAPL2, LRPAP1, CZIB, GPI, NRN1, CRK, CFHR5, PEBP1, GGCT, MMP19, TAC3, FKBP1A, GLCE, MEGF10, G6PD, FAM3C, TIE1, TNFSF13B, PCSK9, MAN2B1, GM2A, SUSD5, NCAM2, CORO1B, ADAR, FH, ANTXR1, RGS10, CBLN3, IGF1, DAG1, SLIT1, MAN2A2, TCN2, LGI1, CD82, COL4A1, OGFOD3, LNPEP, UBE2D2, PLA2G15, TYMP, HK1, LRRN1, MBL2, PCDH9, DSG1, SPRN, MANF, ST3GAL6, DNASE1, LXN, A1BG, CHGB, ITIH1, QPCTL, LRRTM2, ACLY, ARPC5, SMOC1, PRDX6, SEMA4D, ITGB2, NTNG1, MMP28, TSKU, FGFBP2, B4GALT6, VGF, ADAMTSL1, KLKB1, AVP, PCDHGC3, GLB1, SYT2, AKR1A1, HAGH, SORL1, CD58, AZGP1, DNAJC10, MT1E, MATN4, CHST6, ADGRL1, CPB2, S100A1, BGN, HSPA8, ERVMER34-1, SPON1, EIF4G3, ATP1B1, VIP, CALR, TOLLIP, CYSTM1, STIP1, PLG, LTF, MPZ, PCSK5, COL6A3, GP1BA, PRELP, GOLM1, ST6GAL2, MOB1B, PCDH7, PROS1, ITGA7, HS6ST3, ACTN4, LAMB2, CILP, FBLN7, LCAT, YKT6, MMP24, EGFL7, LILRA3, ITIH5, LYNX1, SDK2, LILRB4, FLRT2, ANGPTL7, CDH7, NPEPPS, UFC1, FXYD6, NELL1, SHBG, SBSN, PSMD2, UQCC3, WNT6, TINAGL1, STX8, PCDH19, SMPDL3A, H4C1, GDF11, CDH18, DLD, CLN5, CLMP, PLXNA2, EEF2, SPOCK3, EIF4B, MYH11, IGF2, SCG3, APOA4, FIBCD1, EGFR, HLA-DRB3, RFNG, ACP6, CDH6, BAX, DENR, MERTK, PFN2, SLIT3, C11orf87, BAG3, LMOD1, ZNF511-PRAP1, AMBP, C16orf89, CANT1, SEL1L, GSTP1, TXNDC5, DNM1, PCYOX1, CA3, FRRS1L, DSC2, CTSO, CD109, NECTIN3, B3GNT8, TALDO1, ADAM17, PDLIM3, OLFM2, TPM4, EFNB2, NDRG2, VAMP1, NOTCH2, STOM, DDRGK1, EPB41L1, C8G, ATP1A2, ADAMTS4, APOA2, PTK7, MGAT4A, CCT6A, NPY, COL14A1, HYAL1, CHST12, GOLIM4, PDGFB, CADM3, C7, TMEM59L, GLO1, S100B, ALB, HCN2, TPH1, CFHR4, ADAM22, XPO1, UNC5B, CSF1, LIPA, ANXA1, SOD2, MGAT5, PLAUR, LINGO3, ARSA, S100A13, GC, SELENOP, ORM1, FLNA, RAB14, NGFR, BMP7, RNASE2, LRP8, TXNDC17, BTD, PLD4, UGGT1, DPP7, SLC38A10, SCN4B, PRRT2, TNFRSF1A, PCDHGA9, PFN1, HNRNPD, BLVRA, ANXA2, DCC, GFAP, PYCR3, DPP10, FGFR1, TRHDE, RAB7A, CILP2, ARHGAP1, ALDH1A1, TMED7-TICAM2, PAPPA2, AKR7A2, ARPC2, MMRN2, HBG1, FSTL3, SERPINA10, PSMC2, TPST2, ARMH4, PGLS, PRKAR1B, IDH1, RECK, SERPING1, ALDH9A1, UNC5C, PF4V1, CYRIB, DNAJB2, DLK2, CD14, EMILIN3, C4BPA, CEL, RABEP1, SCUBE1, KDR, HLA-DQB1, C4A, CNTN4, FAM177A1, EPB42, GFRA2, GDF15, CALU, EFNA5, COCH, DCD, LDHB, PTHLH, C11orf96, TUBB4B, NTRK2, MXRA8, KRT14, CPD, F13B, KRT6B, MINPP1, HPR, LAP3, RNASE6, PLXDC1, MAT2A, DSC3, PSMB5, SAA2, EIF5A, NECTIN2, TNC, TNFSF13, SYNJ2BP-COX16, CD209, FNDC5, HSPA6, SRI, SH3BGRL2, METRN, CD248, PLA2G3, THBS4, CAMK2G, PAK1, CST1, SEMA3A, CEND1, CCDC134, CNTN6, MEGF6, CDC42EP4, STX7, IRX5, CDH8, CSPG5, CD33, GPIHBP1, FLT4, CCL18, CTSA, SRP68, PIK3IP1, MOG, NCSTN, PODXL2, ISM1, PRPS1, UBE2L3, ATIC, TMEM59, TGM2, SEMA3D, SPINK2, LCN2, MEGF8, KRT74, FNDC9, TNFSF12, DNAJC3, LMTK3, TMPRSS5, SLC6A1, SERPINI1, AKR1C3, SCUBE3, PEAR1, MPZL1, GNS, PSMC3, THBS1, PVALB, SEMA3E, GDI1, EXTL3, GNRH1, RELT, CA2, VIM, ANK1, CNR1, PDIA4, ALDOB, PTN, RAB3A, GOLM2, NRGN, C2, CLEC11A, ADAMTS1, OAF, C9, NEO1, TAGLN3, ADGRL3, CNTN3, CARD9, SELENOW, ADAMTS8, PRSS1, WNT4, PCDH1, PIGR, SERPINE2, OXT, HSP90AB1, PODXL, APOM, APOC2, CKB, B4GALNT4, PDYN, HBA1, TUBA4A, MELTF, SELL, WIF1, GRIA4, GLIPR2, OMD, NAGLU, CD302, MAST4, C1QA, LY96, BSCL2, JAM3, TNR, GRB2, BDNF, TPD52L2, CELSR2, NAGA, C1QTNF5, HSPA13, DUSP3, GGH, LRP1B, SHISA6, S100A9, VWF, EDIL3, ZNF648, TUBA1B, MSTN, CTRB1, GALNT15, NID1, TPM3, CLTB, SELENOM, S100A4, SPINK1, CDH11, IQGAP1, EMILIN2, GBP1, HSPB6, STMN3, HP, PGLYRP2, HGFAC, PLXNB1, LSR, CPXM2, CRTAC1, SERPINB6, HMBS, COA3, FABP3, PDGFD, VWA7, ARF3, COL4A2, KCTD12, CD59, MST1, L1CAM, FSCN1, GABARAPL1, SAA2-SAA4, SARAF, KAZALD1, OXR1, CTBS, MAG, SEMA4B, NTS, SFRP2, PDCD6IP, SERPINA6, FRZB, MAP1LC3A, PLS3, SHISA4, VWC2L, FGFR3, OS9, CFP, CTSH, COL12A1, COTL1, IL6R, SORCS1, H1-3, NOTCH1, RTN4RL2, PPBP, ERBB4, LTBP3, MEP1A, DPYSL3, ITGBL1, OLFML3, EFEMP2, PDGFRA, LRG1, CCN2, SHISA7, RGMB, NLGN4Y, GOT2, GPR158, PLXNB2, SUMO2, CACNA2D1, NETO1, ADAM23, SPINT1, CCT7, CELSR3, DCHS1, GLOD4, PPP5C, ST3GAL5, ABRACL, NHERF1, PARK7, TPBG, PRG4, NSF, CHAD, ITGB1, SIGLEC14, TAFA4, TWF1, MGAT1, ADGRB3, EZR, ERAP1, CX3CL1, PLEKHB2, PDGFA, LMAN2, GALC, HCRT, HHIP, XPNPEP1, SLITRK3, NLGN2, SDC4, MB, ISLR, CRYL1, CETP, ENO1, ABCA2, VTN, KPRP, FAM234A, ADIRF, PLBD1, TMEM132E, MDK, GALNT7, GRIA3, DDT, PTPRR, TOR1B, LRP11, NEFH, CAPG, GASK1B, IGFBPL1, DPT, FREM2, OBP2A, SFTPB, RCSD1, FAM241B, ERLEC1, FBXO7, PCDHB16, LRIG1, ACO1, ELN, HBZ, SLC5A5, CFHR1, ITIH2, NAPRT, APOH, EPB41, LRTM2, DBH, PDGFRB, FIBIN, ORM2, CRP, RAC1, AP2A1, COL5A3, LAMA4, COL1A2, ASGR2, PREP, INAFM2, ERP44, PITHD1, STAB1, NTNG2, TFPI, TLN2, CAST, AMY2B, TRIL, CAPN1, RTBDN, ATF6B, EVI2A, LOC102724023, PKD1, C1QL1, CRH, AGRN, CARTPT, ERBB3, CHI3L2, PDIA6, NXPH4, CAPS, MCFD2, ANXA7, UBE2V2, FZD3, CDC50A, PON3, MAN1A2, CYB5R3, CSTB, ADAMTSL5, CKMT1A, SLC39A12, ABAT, AHSP, STMN1, OLFML2B, PEPD, ADAM12, TMEM25, APP, ADCYAP1, MDH2, MAN1C1, FTH1, COMP, NAXE, CNPY3, FGL2, ADGRB1, HLA-C, PLXNA4, BIN1, CAND1, TENM3, TAGLN, RPS28, ESAM, PXDN, EDNRB, ZGRF1, EDA2R, MEGF9, DNASE2, HS6ST1, CHRDL1, PTPRN2, QPCT, EGFL8, XYLT2, RPIA, SCG2, IGSF8, PGM1, SLPI, SCN2B, EMILIN1, PGRMC1, CLIC6, C1orf56, GIP, AJAP1, S100A8, CAP1, CAMK2A, GPC1, PNOC, VEGFC, C1R, SEZ6L, CPN1, RNF13, SLC4A10, PGK1, CNTFR, SCPEP1, PEA15, TNN, ERAP2, KCNQ2, FBLN5, B4GAT1, PMCH, HRG, CAPNS1, GALNT16, C1QB, NFASC, B4GALT1, SEMA4F, SLITRK4, NCAM1, COLEC12, BST1, WBP2, LYPD6B, CGREF1, TNFRSF12A, CRABP1, LRP1, IGFBP5, EPCIP, GALNT6, LYPLA1, ADAMTSL2, PI16, F7, SEMA3F, DNASE1L1, GALNT17, CYTL1, CADM2, PCDH17, HLA-A, SMPD1, CTSD, DSTN, MPST, GCSH, ADD2, GSR, VIT, NUDT5, IL18BP, PRNP, CA10, NPTXR, TNFRSF1B, BMP1, B3GAT3, SULF1, HNRNPA2B1, NAPB, BASP1, CCDC126, PCSK1, SUSD2, MASP1, SPTBN1, LHPP, B3GALNT1, HDHD2, DYNLRB2, MRC2, ARHGDIA, IGLON5, CALD1, CFL2, TGM4, MFAP2, GSTO1, THSD4, UNC5A, MFRP, RPSA, ADSL, PFKL, SF3A1, CRELD1, GNG12, WARS1, EPHA10, SLC39A10, NUCB2, NRXN3, MT3, CLSTN1, MYH9, CNTN5, HSPE1, NTRK1, FHL1, RAB4B, CTSB, SLC12A2, ADAM9, ANGPTL4, CRISP3, LDLRAD2, CPB1, VASN, YWHAE, COL6A2, C1QL3, MT2A, DSG2, SOD1, EFNB3, XYLT1, TMEM132B, PKDCC, NRSN2, CD93, CDH9, PENK, CTHRC1, TPT1, CLUL1, CORO1A, TMEM132A, CA1, FSTL4, NEDD8-MDP1, CCK, PCDHAC2, F9, MYO1C, HAPLN2, GCLC, ENDOD1, RTN4RL1, NPW, CMBL, EIF2AK3, TNFRSF8, IL1RAPL1, INHBC, AFM, ANGPTL2, ADH1B, APOA1, QSOX1, TKFC, TPPP3, ENO3, ARHGAP36, BLVRB, B4GALT3, SERPINF1, ST6GALNAC5, TNXB, IGFBP4, CRISPLD1, PLXDC2, PPP3CA, ADM, PCDHGA4, YWHAH, NSG1, PTPRG, MYOC, CNTNAP4, EFCAB14, MAN2B2, PLA1A, ROBO2, C1orf21, ADAMDEC1, FAM20B, MAP1B, MRC1, UBE2N, ALPL, KNG1, LAMP1, CHSY3, TPP1, ECM2, MMP14, HS6ST2, PCDH12, RAP2A, CYBRD1, ABI3BP, CENPF, LYPD1, ACVR1B, PRSS23, SEMA6C, HYOU1, AP1B1, ITM2B, HBB, SIL1, PROCR, GALNT11, MYDGF, C4B, SULF2, IGFBP7, KLK6, KITLG, RTN4, ENPP2, HSPG2, LUM, EPHB6, LAMB1, B3GNT2, SLC3A2, OTUB1, ACP2, ADGRG1, TMEM130, GBP2, VNN1, CADM1, HEPACAM, ADA2, PGD, HUWE1, SYT7, PHPT1, SEMA3B, AGT, VSIG4, SCN2A, DPEP2, CDH3, CAMK2B, HBQ1, SAA1, TM9SF3, NPPC, IL6ST, APOC3, MTSS2, KRT16, CNTN1, LY86, TXNRD1, PNP, SMPDL3B, NPDC1, RHOC, PTPRJ, SLC4A1, MTPN, LZIC, GPX1, LBP, CNTNAP2, ZP2, CD99L2, GDA, EXTL1, CCT2, NBL1, CXCL12, VSTM2B, WDR1, PODN, PSMA5, GPR180, DDAH1, PTPRM, HPX, CREG1, CPVL, GALNT10, IGFALS, GALNT18, DEFA3, ITGAM, PSAP, GAPDH, CNTN2, METRNL, LETM1, PLTP, LAMP5, RPS27A, TAFA2, STMN2, CNDP1, FLT3, CDH19, CYCS, HAPLN4, MPP1, OGN, IGF2R, TNFRSF19, RAB6B, TLL1, NPPA, LFNG, CST6, GPD1, RNASE1, FCGRT, SORT1, MFGE8, STC1, CST4, EFNA1, GALNS, AP2B1, ARHGDIB, ABHD14B, CACNA2D2, DISP3, SEMA7A, FABP5, CDH22, RPH3A, TWF2, LOXL3, CD44, PPA1, CA4, TF, UBA1, PCDH8, NOTCH2NLC, ANPEP, C1S, TPM1, ACVR1, NOTCH3, DPYSL2, GLG1, NRXN2, WSCD1, ENG, ST6GALNAC1, DIPK1C, PCDHB15, ADGRB2, PAMR1, ANXA6, CHPF, SERPINA3, IGFBP6, AP2A2, FAM3B, PKM, SIRPA, TIMP2, PPP2R1A, ADAM28, SERPINE1, TXNL1, LGALS1, PYCARD, AQP4, FGA, BTN2A2, EPHA5, DMKN, HEXB, PVR, ADH5, FAT1, MANEA, ROBO1, TMEM132D, NOMO2, MARCKSL1, PILRA, YWHAG, FAM171B, PROC, CPE, F10, SORCS2, FKRP, STX1B, GGT5, HSPB1, CST3, CSRP1, NRCAM, B4GALNT1, PCSK6, SLC12A5, SPRING1, SPAG9, SLC1A2, EMC7, TKT, CAPZA1, LAMA2, COL26A1, SKP1, ALAD, MASP2, RIDA, PABPC1, GXYLT1, FAIM2, FN1, ATP6AP1, DBI, RTN1, MMP2, FREM1, RANBP1, SCN3B, HSPD1, NUCB1, SCG5, PCDH18, C17orf58, CD81, ASL, MLEC, PDIA3, CBR1, NAPA, AXL, LIFR, C8B, CFHR3, MFAP5, GLRX, PCOLCE, CDHR1, TAFA5, C5, PTPRD, ADAMTS15, QDPR, TIMP3, ICAM1, PLA2G7, IDS, FCGR3B, GAP43, CFI, MPI, OLFML2A, OPCML, APLP2, GRID2, SCUBE2, JCHAIN, B3GNT9, PAM, PPIB, FCGR2A, KRT1, PKLR, NT5E, KIT, CPAMD8, LAMC1, TMEM132C, H2BC21, KRT77, ACHE, ZFPL1, PSMB7, GALNT5, SEC23IP, CCL16, ST8SIA3, NRP2, NEXN, SNX12, LGALS9, ADAMTS3, WFDC1, WFDC2, POLR2M, SERPINF2, RAD23B, SFRP1, DKK3, AMPH, PCDHB5, DDB1, HINT1, SDK1, CTSS, CARHSP1, HABP2, MYRF, ART3, UCHL1, FXYD1, PSAT1, TWSG1, HEG1, LRFN5, BPNT2, SRGN, PRL, COPB2, GMFB, SUGT1, CPQ, SLITRK1, SPON2, TENM1, GSTT2B, NPTX1, TPD52L1, PRCP, SCGB1A1, NICOL1, ST8SIA4, PCDHB10, PPM1L, GUCA2A, DDR1, MANBA, DNER, MUSTN1, ADAMTSL3, SCN1B, GLA, TGOLN2, CCL14, CHST15, KRT9, MFAP4, RCN2, ACTN1, AGRP, TRH, LDLRAD3, ICOSLG, PACSIN1, SEMA6A, SCARF1, RNASE4, QSOX2, SELENBP1, FBLN2, ATP1A1, FSTL1, PCSK1N, FBN1, GAA, IZUMO4, JAG2, NHLRC3, DDX1, GRP, P4HB, ACAN, CDV3, LAIR2, C12orf76, EPHB3, TGFBI, FDPS, PLEKHB1, HSPA1B, SNCA, LINGO2, PON1, SNCB, CP, ADAM11, FLRT3, AGA, SDC2, SCRN1, CASP14, SRPX, ENOPH1, VAPB, CACNA2D3, CLTC, SDF4, ABHD14A, RBP3, PTPRF, ENPP6, NRXN1, CRYAB, DDAH2, FAH, APOD, SEMA6B, PDGFRL, CLEC3B, COL21A1, OLFM1, CCDC80, SH3BGRL, BAMBI, KRT2, RIC3, ALCAM, C8A, F5, ACTB, SEMA3C, ENPP5, IST1, XXYLT1, APOE, ENO2, AHCY, PLOD1, FUT1, GPR37L1, CCT3, CSMD2, AHNAK, COL19A1, PTMA, GLB1L, LY6H, LAMA5, PRDX3, ADAMTSL4, TFRC, CA14, FBLN1, VCP, ENTPD4, RAP1B, VCL, IFI30, OBP2B, PCDHGA12, STX12, LMAN1, REXO2, PDXP, FUT8, LTBP4, HLA-DQA1, ACYP1, CD55, AK1, ASAH1, NPTN, HEBP2, ABHD14A-ACY1, MSN, NDRG1, PRRT1, NEGR1, CPLX2, CLU, C6, FAM20A, UFM1, AIF1, ACP1, PAPPA, MCAM, LRP4, OSMR, SQSTM1, CPN2, LAMC3, LRRC4, KRT5, CALB1, MESD, EGFLAM, GAS6, OMG, RBBP9, PSMB1, SLIT2, IGSF1, GPNMB, CPXM1, SPARC, JAML, CANX, ASTN2, RNF11, PEDS1-UBE2V1, PLOD3, SLC22A17, NPNT, GNPDA2, ST13, GOT1, GFRA1, AEBP1, DLST, TCP1, PCP4, CALCA, MGP, F3, ATP2B2, AQP1, PCDH10, ARPC4, IGLL1, IGFBP1, TLL2, KPNB1, GPC5, NDNF, SLC2A1, DIPK2B, THY1, GLYATL1, TEK, FLNC, EPHA6, PCMT1, ASPN, UBE2I, B4GALT5, AHSG, UBE2K, APOB, FETUB, PLXNA1, SCRG1, CHRD, PTGDS, APLP1, RPLP2, FLOT2, HEXA, IGSF3, JAM2, SLC4A3, GALM, NDST1, PDCD1LG2, GKN1, MMP17, GALNT2, MOXD1, CRYM, TPD52, ACE, NLGN1, CDH23, SYT11, REG3A, NTM, CALY, NXPH3, EEF1G, HEBP1, ANKRD9, CRHBP, HDGF, SST, GAL3ST3, CPPED1, PRSS3, SSC5D, ASPRV1, IFNAR2, ACP5, PON2, LSAMP, TIMP1, NECTIN1, SHISA9, GNPDA1, PRDX5, MYH14, EMC10, TMEFF2, WFIKKN2, PGAM1, C4BPB, CD177, IGFBP3, NME3, MANSC1, SNED1, ATRNL1, MATN2, ANXA5, SERPINA5, CCN5, CNTNAP3, CBLN4, NPTX2, NT5C, IMPA1, EPHA7, BCAN, YOD1, OSTF1, LRRC17, TLN1, STC2, APOC1, DPM3, LRIG2, ST6GALNAC2, SEMA6D, PLIN1, FKBP2, CADM4, VSNL1, SEPTIN2, SERPINA2, EBI3, SFTPD, AKR1B1, TAC1, LRRC4C, ADAMTS2, F12, RAN, TREM2, KRT81, SYT1, CPZ, RDX, EPHB4, CCDC3, EFNB1, MDH1, CALB2, IMPG2, SPINK5, CHST1, DYNLL1, PRKCG, TDRD7, NXPH1, RBP4, GALNT13, LAYN, PSMA3, CHADL, CDH2, CUTA, GAL3ST4, ASTN1, MGAT2, LRFN2, CAPZA2, ILDR2, TTN, ADGRG6, NEU1, ESM1, TMED9, HSP90B1, SELENOF, FLRT1, SEMA4C, SERPIND1, TTR, ADD1, IAH1, CALM3, MGRN1, IGLL5, PPP1R7, FUCA1, KLK10, CFH, NAXD, GAS1, CNDP2, CFHR2, SPOCK2, CSF1R, NIF3L1, DCN, DSP, GALNT1, PTPRS, ITGB5, PRKAR1A, YME1L1, YWHAQ, CRABP2, A4GALT, UBL3, DDR2, CHIT1, KIF5A, VWC2, SPP1, COL6A1, CCER2, CRELD2, C3, CRB2, SPTA1, TXNDC12, SLITRK6, EXT2, KIAA0319L, PTX3, RASAL2, C1GALT1, OLR1, ARL8B, EGLN2, CSPG4, ATP1A3, ISLR2, LOX, LGMN, NME1-NME2, SLC25A6, NRN1L, PCDHGA10, ATRN, USP5, TOM1, FABP1, SBSPON, SPOCK1, GREM2, PCSK2, FCN3, ULBP2, LAMP2, CDC42, RAB35, EPHA4, MT1A, FZD8, MDGA2, CDH5, CYB5A, ATP1B2, SNCG, KREMEN1, ALDOA, ADAMTS13, SCARA5, PLD3, POMGNT1, GSTT1, FCGR3A, FGFR2, TGFB2, NLGN3, MAMDC2, THSD7A, OLFML1, ENTPD6, PRKCSH, RAB2A, MIA3, FOLR2, LEAP2, METAP2, THBS2, CRIM1, GRM4, MYL6, NEFL, CHST3, PIANP, EFEMP1, PCDHGC5, VSTM2A, HTRA1, ECM1, CLEC14A, OSCAR, JAG1, H2AC20, ICAM2, HPRT1, HLA-E, OSTM1, HAMP, IDH2, DCBLD2, SYN1, CD47, EPDR1, SERINC1, ECE1, DHH, F13A1, APRT, PTPRC, NPC2, NDST4, RNH1, IDUA, RTN4R, SLITRK2, SLITRK5, PLXNB3, NID2, PCDHGB2, LGALS3BP, RETREG2, ARPP19, CAP2, GPLD1, TPM2, GNPTG, SPTB, CLIC1, KRT78, PRRG1, CDH13, UGP2, TPST1, MARCO, ADAM15, MAN2A1, CYFIP1, PTPRN, INHBB, TGFBR3, LANCL1, EPB41L2, EPHB2, CHST7, UBL7, CACHD1, IL13RA1, RNF167, NSFL1C, RNPEP, KIAA0319, PSMA1, BPGM, PBXIP1, CDH20, KCNE5, SHISA5, CAPN2, VAPA, RXYLT1, PRRT3, CXADR, TSR2, KLK11, CAB39, RPLP1, PRDX2, ATP6AP2, CD38, BMP6, MMP16, IGFBP2, LEFTY2, CHID1, IL1RAP, PSMD9, GRIA2, TENM2, CEMIP, ACTG2, DPP3, CD200, KRT10, TGFB1, BMPR2, B4GALT2, SEMA4A, RPN2, PTPA, ANGPTL1, APEH, COL28A1, SFRP4, POFUT4, TPI1, ANGPTL3, MILR1, DGCR2, VCAN, COL16A1, SEZ6, LASP1, NCR3LG1, GPC6, UNC5D, NENF, SIAE, RPS5, CTSL, GBA1, COL18A1, LRP2, PEBP4, HLA-DRA, LTBP2, PSMA4, CLSTN2, GPR37, PSMB6, CHST14
Column: 12014_2024_9507_MOESM2_ESM.xlsx-Batch11-Gene_Symbol

Paper: PMC11437921 (part 11 of 14)
